Gene lists read by software from the paper's tables and supplementary files (Rummagene). Names were converted to human gene symbols, whatever the organism studied; row order is not kept.

Genes (15): BDKRB2, CALCA, CD14, CSF3R, EGF, FGF18, HTR2A, LBP, NGF, P2RY2, PDGFRB, PGF, SRC, SYK, TRPV1
Column: IPHB_61_2152058.pdf-3-OSM

Paper: PMC9788718
